Paper: PMC6375843
Source: Rummagene, which extracts columns of genes from supplementary tables. Genes are given as human symbols even where the study used another organism, and not in the table's order.

Column: fphys-10-00066.nxml--Gene_symbol
Caption: The differentially expressed proteins (**Table 2**)  List of differentially expressed proteins in rumen epithelium from HG group and Hay groupHADHAOXCT1FABP3BDH1ABCD3HMGCLCDC42TUBBDHRS7SDPRNPM1GAPDHPGAM1PRDX5LOC101117764SULT1A1LOC101109421ZADH2LOC101107119PSMA4TMEM43UBA1ERO1AKARSFKBP1ARPS23HSP90AB1FGAANXA7HPRT1UPP1TFRCEFHD2ATP5H
Genes (31): HPRT1 TUBB UBA1 KARS1 GAPDH ABCD3 ATP5PD FABP3 BDH1 SULT1A1 ERO1A NPM1 PSMA4 EFHD2 HADHA RPS23 TFRC CDC42 PTGR3 OXCT1 ANXA7 CAVIN2 HSP90AB1 FKBP1A HMGCL PRDX5 PGAM1 FGA DHRS7 UPP1 TMEM43
